Paper: PMC8520922
Source: Rummagene, which extracts columns of genes from supplementary tables. Genes are given as human symbols even where the study used another organism, and not in the table's order.

Column: Data_Sheet_1.docx-2-Gene
Caption: (4) pregnant or lactating women. Detailed definitions for clinical criteria can be found in **Supplementary Table 1**  Click here for additional data file
Genes (23): ADH1B SLCO1A2 BAAT SLC27A5 SULT2A1 SLC10A4 SLC10A2 HSD3B7 CYP7A1 SCP2 CYP7B1 SLC10A1 ACOT8 CYP46A1 HSD17B4 CYP39A1 SLC10A7 CH25H AMACR ADH1A ACOX2 CYP8B1 CYP27A1
